Paper: PMC10228754
Gene lists read by software from the paper's tables and supplementary files (Rummagene). Names were converted to human gene symbols, whatever the organism studied; row order is not kept.

Column: v1.xml-Table_1-Inflammasome
Genes (5): AIM2, CARD8, NLRP1, NLRP3, NLRP6
